Paper: PMC3618271
Source: Rummagene, which extracts columns of genes from supplementary tables. Genes are given as human symbols even where the study used another organism, and not in the table's order.

Column: pone.0060321.s001.doc-0-Gene_symbol
Caption: chromosome 9 open reading frame 135 (C9ORF135) were down-regulated with a high array intensity (**Table S1**)  Genes up-regulated in CAFs compared with NFs. ( Fold change ≥5 ). (DOC)  Click here for additional data file
Genes (78): IGSF6, CD37, C1orf162, CCL18, CEP55, MMP9, PLK1, VSIG4, C1QB, PLEK, KIF18A, CYTH4, H1-5, NCAPG, CDK1, MS4A4A, C5AR1, CYTIP, RNASE6, KIFC1, CD52, PPBP, MSR1, STXBP6, AIF1, RGS1, LYZ, LAPTM5, ALOX5, CD48, PAQR5, PECAM1, FCGR3A, LILRB3, KIF11, ESCO2, ASPM, TIPE2, CD86, HAVCR2, CMKLR1, AQP9, SPC25, HLA-DRA, TM4SF19, RRM2, TTK, CCNA2, LCP2, CYBB, TREM2, KNL1, CD53, CKAP2L, CENPF, S100A8, NUF2, IGL, HLA-DRB5, ANLN, CD84, JAML, NDC80, C1QA, CCR1, FBP1, PBK, NCF2, SHCBP1, S100A9, NEK2, HLA-DMB, TYROBP, TOP2A, LST1, FCGR2B, DLGAP5, GSTT1

Column: pone.0060321.s002.doc-0-Gene_symbol
Caption: reading frame 135 (C9ORF135) were down-regulated with a high array intensity (Table S1 and **Table S2**)  Genes down-regulated in CAFs compared with NFs. ( Fold change ≤ −1.8 ). (DOC)  Click here for additional data file
Genes (9): KRTDAP, CFAP95, JAM2, GLP2R, FAM43B, BFSP1, IGF1, SHC2, FZD7

Column: pone.0060321.pdf-1-Gene
Genes (13): MMP9, FLI1, CCL4, PLK1, PECAM1, CDK1, FAP, CDC6, FN1, S100A9, CXCL12, CCL18, SHC2
